Paper: PMC11458997
Gene lists read by software from the paper's tables and supplementary files (Rummagene). Names were converted to human gene symbols, whatever the organism studied; row order is not kept.

Column: mmc2.pdf-24-Protein_of
Genes (6): DCP1A, GOLGA2, LAMP2, RAB9A, AGO2, RAB4A
